Gene lists read by software from the paper's tables and supplementary files (Rummagene). Names were converted to human gene symbols, whatever the organism studied; row order is not kept.

Genes (6): F11 FGFR4 PTPN1 CRP TTR GCGR
Column: nat.2017.0676.nxml-Table-Target
Caption: and 2′-MOE sugar modifications on both the 3′- and 5′-ends of the molecules (underlined) (**Table 1**)  List of 2′-O-Methoxyethyl-Modified Antisense Oligonucleotides Included in the Pharmacokinetics-QT AnalysisApo BapoC-IIIHBVFGFR4FXITTRPTP1BCRPPKKGCGR

Paper: PMC5649121
